Paper: PMC5103609
Source: Rummagene, which extracts columns of genes from supplementary tables. Genes are given as human symbols even where the study used another organism, and not in the table's order.

Column: 12864_2016_Article_3207.nxml--ligand
Caption: strength >50 were selected. A literature survey of these interactions were summarized in Table **4**  Mutually dependent interactions with strong signals in PDAC datasetNRP1GPC3CD44ITGA3ITGA2ITGB6PLXNB1FZD6IGF1R
Genes (8): COL1A2, WNT7B, FN1, SEMA3C, COL1A1, IGF1, SFRP1, SEMA4D

Column: 12864_2016_Article_3207.nxml--receptor
Genes (9): ITGA3, FZD6, ITGB6, IGF1R, NRP1, ITGA2, GPC3, PLXNB1, CD44
